Paper: PMC11954708
Source: Rummagene, which extracts columns of genes from supplementary tables. Genes are given as human symbols even where the study used another organism, and not in the table's order.

Column: 40262_2025_1473_MOESM1_ESM.docx-3-Unnamed_0
Genes (9): CYP2B6, UGT2B7, CES1, CYP2A6, CYP3A5, CYP2C19, CYP1A2, CYP3A4, CES2
